Gene lists read by software from the paper's tables and supplementary files (Rummagene). Names were converted to human gene symbols, whatever the organism studied; row order is not kept.

Genes (228): MAP3K11, IRAK2, CILK1, BRAF, PRKG2, TNIK, AKT1, MYLK2, SPEG, STK38L, PLK4, MAP3K13, CDK15, CDKL1, IRAK3, STK3, MAPKAPK5, MOK, PSKH1, SLK, IRAK1, EIF2AK3, PASK, CDK18, MYLK4, HUNK, CDK2, DYRK4, AMHR2, MAST2, MATK, GRK3, DYRK1B, SGK2, CDK11A, DCLK3, ACVR1C, MKNK2, MAPKAPK2, CDC42BPG, MTOR, GRK1, CHEK1, MAP2K6, ACVR1, DYRK3, CSNK1A1, RPS6KA1, LATS1, NLK, SMG1, TBK1, MAP3K6, CDK10, NEK9, MAPK3, PKN1, PAK3, CDKL5, NEK4, NEK11, MARK4, SRPK2, PAK5, DAPK1, HIPK1, PTK2B, MAP3K21, MKNK1, MYLK3, HIPK3, MAP3K10, STK11, PKD2, SRPK1, MAP3K3, STK40, TSSK4, RPS6KC1, ABL2, TRRAP, BMPR2, MAP2K2, SIK3, MAST3, TTBK2, MAPK15, PAK6, EIF2AK2, CDK4, BMPR1A, DCLK1, CSNK1G2, CDK17, NEK7, PRKAA1, MAP4K1, GSK3B, ARAF, ILK, CLK1, BRSK2, NRK, CAMKV, MAST1, VRK2, CDK7, MINK1, CDK14, ATM, PRKX, DCLK2, MARK1, MYO3A, VRK3, BMPR1B, CDK12, NEK3, MAP3K4, SGK3, TGFBR2, SNRK, SGK1, PLK1, PAK2, VRK1, CDKL2, PKN2, RPS6KA3, STK17B, ACTR2, TGFBR1, SRPK3, MAP3K20, CDK20, KSR2, RPS6KA5, CHEK2, CDKL3, MAP2K3, PIM3, CIT, SIK2, BRSK1, STK32C, CLK4, AKT2, RPS6KL1, TTBK1, KSR1, RPS6KA4, MAP4K4, CDK9, STK32B, MAPKAPK3, PAK1, MASTL, HIPK2, CDK5, MAP4K5, ABL1, GRK6, EIF2AK1, PIM1, PDK1, CDK6, PIM2, CDK8, GRK2, MARK3, PKD1, CSK, TSSK3, TAOK2, CDK16, MARK2, MYLK, AKT3, NEK10, DAPK2, STK33, TSSK2, PRKG1, MAST4, PLK5, IRAK4, ACVR1B, TSSK1B, ROCK2, MAPK9, AURKB, PTK2, NEK5, GSK3A, PNCK, PAK4, DAPK3, DYRK1A, TSSK6, STK24, MELK, RAF1, CASK, MAPK10, MAPK8, CLK3, ROCK1, MAK, PLK3, MAPK1, RPS6KB2, GCK, MAP3K1, PLK2, HIPK4, PRKAA2, STK10, GRK4, MST1, DYRK2, OSR1, CDKL4, NIM1K, RPS6KA2, LATS2, MAPK7, CLK2, PRKDC
Column: 13072_2019_256_MOESM3_ESM.xlsx-B_Predicted_Kinases-Kinase_name
Caption: analysis of the proteome resulted in the total quantification of 2977 proteins, of which 2**3**  Additional file 3: Table S2. Time-course monitoring of phosphorylation site abundance changes during EMT. (A) Total list of identified and quantified phosphosites across five time points. Protein IDs refer to UniProt database. Mod site highlights the phosphorylated S/T or Y residue within protein amino acid (aa) sequence. Localization prob is the confidence score for site localization of the phosphorylation (1 means fully unambiguous). Sequence window highlights the 31 aa residue within protein. Phosphosite intensity is the raw intensity and the normalized log2 transformed phosphosite abundance adjusted based on protein abundance (average of biological replicates, n = 3). 0 min_S and 0 min_L refer to Fig. 1b. ANOVA p value describes the ANOVA p value of phosphorylation levels. Cluster number refers to Figure S4A (blank means the indicated phosphosite was not used for clustering); isClusterMember determines whether the protein belongs significantly to the cluster assigned; ‘is Kinase’ determines whether the protein belongs to kinome; ‘is related with histone PTMs’ determines whether the protein has been described with histone PTMs modifiers. (B) Kinases predicted by iGPS which are responsible for significantly regulated (p value < 0.05 based on triplicates) phosphopeptides at the indicated times after TGF-β stimulation. (C) Annotation for cluster phosphoproteins. (C) GO-BP (gene ontology biological processes) enrichment results for cluster phosphoproteins

Paper: PMC6368739
